Paper: PMC8850619
Source: Rummagene, which extracts columns of genes from supplementary tables. Genes are given as human symbols even where the study used another organism, and not in the table's order.

Column: 41598_2022_6700_MOESM1_ESM.docx-0-GENE
Caption: as a tool for primer design for the genes of interest: fatty acid desaturases (FAD**S1**)  Supplementary Information
Genes (5): GAPDH ELOVL5 FADS1 ELOVL2 FADS2
